Paper: PMC12372452
Source: Rummagene, which extracts columns of genes from supplementary tables. Genes are given as human symbols even where the study used another organism, and not in the table's order.

Column: APHA-241-e70085-s002.docx-1-Gene_name; APHA-241-e70085-s002.docx-2-Gene_name; APHA-241-e70085-s002.docx-3-Gene_name
Genes (6): AKT1, AKT2, AKT3, GAPDH, SCN5A, TBX3
